Paper: PMC12599656
Source: Rummagene, which extracts columns of genes from supplementary tables. Genes are given as human symbols even where the study used another organism, and not in the table's order.

Column: MO-021-D5MO00160A-s001.pdf-0-Gene
Genes (6): BRD4, CDC6, CHD4, KDM2A, KMT5B, SUZ12
